Gene lists read by software from the paper's tables and supplementary files (Rummagene). Names were converted to human gene symbols, whatever the organism studied; row order is not kept.

Genes (7): PCSK9, ABCC6, KLKB1, GALC, IQCB1, ALMS1, CCDC170
Column: MGG3-8-e1260-s001.doc-0-Gene
Caption: The analysis pipeline resulted in a short list of seven possible pathogenic variants (Table **S1**)  TableS1  Click here for additional data file

Paper: PMC7336746
